Paper: PMC9829409
Source: Rummagene, which extracts columns of genes from supplementary tables. Genes are given as human symbols even where the study used another organism, and not in the table's order.

Column: elife-81856-supp12.csv--gene
Caption: We cloned a dual-sgRNA library targeting DepMap Common Essential genes (n=2291 dual-sgRNA elements, **Supplementary file 12**)  Table with dual-single guide RNA (sgRNA) human CRISPR interference (CRISPRi) library targeting DepMap Common Essential genes
Genes (2050): UBR5, ISG20L2, CMPK1, EXOSC9, RSL24D1, IPO9, SNAPC2, PIK3C3, KRI1, H2BC14, SNUPN, DIS3, RTEL1, AFG3L2, SRF, BAP1, DCAF6, CYFIP1, COPS4, SKP1, GAPDH, DDX20, TSR2, DDX49, SACM1L, RPL14, HAUS7, NOP9, MED26, RNF168, OSTC, UQCRB, PSMD9, RPS10-NUDT3, SPDL1, RPL7A, HNRNPC, SNAPC4, FNTA, GLI4, SNRPC, MRPL14, GTF3C2, PSMD4, MMS19, CDAN1, NRBP1, ARF4, SP2, TAF8, NBEAL1, CHORDC1, SNRPD1, BRIP1, SUGP1, AHCTF1, MRPL16, PPP1CA, EMC7, HARS2, PRPF31, ICE1, TUBD1, ESPL1, PRODH, METTL17, VPS25, PFDN2, RPP30, BTF3, NUP205, DNM2, PIAS4, RHPN1, CTDP1, RAB4A, CHAF1B, PPP4R2, RPN2, E4F1, SNRNP40, HCFC1, LRRC37A3, MIS12, MED4, POLR1C, GNL2, RIOK1, TRRAP, LSM10, RARS2, POP4, NOC2L, PFDN1, RPS3, RGP1, PSMC3, MED17, UBE2H, UTP20, EIF3B, BRIX1, TLCD1, GEMIN6, WDR54, RFC2, SGPP1, PTBP1, AFG2B, COPS6, GINS1, DDX52, POLR1A, KIF4A, TRMT6, ATP6V1F, NCKAP1, HSPA8, PRPF38A, GPR61, BRK1, UBE2I, DNAJC11, COPB2, TAF6, MZT1, ARGFX, TXNL4B, PUF60, PAF1, TULP1, ABCG1, POLR2L, ATP2A2, POLR3H, SPCS2, TEAD3, RPL13A, TBCA, CBLL1, NCAPG, POGZ, LTV1, LYRM4, SCFD1, CARS1, LSM3, ACTR2, ACTL6A, COG8, DDX23, NOP56, NDC1, NOP16, CDC123, URI1, AASDHPPT, PC, NAA15, RGPD6, RPLP0, ELP5, UXT, MRPS25, EP400, TCP1, HNRNPM, H2BC21, EIF6, LARS2, CCDC174, MRPL50, CS, DYNLRB1, UQCC2, KRR1, RPS15, BPTF, INTS5, OIP5, PCBP1, NUBP1, DSN1, KIF18A, UTP23, SAP30BP, RNF40, ABCF1, POLR2E, NSMCE1, YBX1, PCID2, HLA-C, SMC6, EIF3CL, MRPL55, PRPF40A, EGLN2, TAF12, TUBA3D, HNRNPL, EMC3, CCDC59, BCAR1, POLRMT, TREML2, RPP14, PGK1, SART1, YJEFN3, MRPL20, CDK9, WDR7, RBM25, C12orf60, PSMD14, CRKL, TUT1, VEZT, CKAP5, RPA3, ZBTB35, KDM2A, MOCS3, SOD2, GPS1, RBBP6, UTP18, HDAC3, PEX1, EXOSC2, ARGLU1, MRPL22, MEPCE, CPAMD8, CENPW, TUBGCP2, PDCD7, PDCD6, PSMA7, MCM10, TPI1, VMA22, ZNF133, DDOST, PKM, SNRNP27, THOC7, YY1, TRMT5, H2AC4, SNRPB, CCT2, LIN52, RAB18, THOC6, RPS3A, NFKBIE, TTF2, DDX6, PPP1CB, GLRX5, TCERG1, ATP6V0B, RPS6, GAR1, ZNHIT2, CHMP5, TAF7, ERCC3, SRSF6, PRDM10, TSEN54, GJA3, CDC40, TOE1, PTCD1, SRP54, NUP155, ANKLE2, HAUS8, H3C13, ZNF207, RPS29, SMNDC1, RPL12, CAMLG, PPP1R15B, NSL1, PET117, PSMC4, RNF8, KLC2, GTF3C5, SEC61A1, PDAP1, STX18, GTF2A2, SF3B3, AFG2A, MCM3AP, SCAF1, RPS11, SNRNP25, DNTTIP2, PTCD3, SEPSECS, FARSA, EXOC1, WNK1, RFC4, NAA25, NUP43, BUD31, BRF2, DDX59, MPHOSPH10, NIP7, PNKP, HDAC7, ACTR6, SLC35G6, TMED2, SEC63, SPDYE2, EIF5, COX17, NAPA, GON4L, WDR55, SMG5, ATP6AP2, FDXR, SNX15, DYNC1I2, DHX9, NDUFAF3, IPO13, RPF1, WDR24, MCM5, RSRC2, TIMM22, XPO5, OR1D2, DDX41, ELAC2, MED6, TANGO6, RABGGTA, HSPA14, RPL38, SLX9, GOLGA6L1, ARCN1, RPL15, WDTC1, MRPS21, RPL34, TMEM240, POLR3E, ZC3H18, COX7C, PSMA3, PRP4K, ACOT12, ZNF574, ANAPC10, COG3, U2SURP, RPUSD3, NUDC, MICOS10, PIK3R4, EIF2B1, RPL23A, RBBP4, CPSF1, ATP6V1C1, METAP2, USP36, PALB2, ELP2, ENO1, WARS1, USP7, TNPO3, DPPA2, SKA1, MTBP, INTS9, TIMM8A, CCNK, NAPG, MED8, NOP10, NOL9, CDC42, WEE1, ZNF506, ACTR8, ASF1B, WDR18, VPS35, TSG101, TFRC, BUB1, DDX18, UBA2, NAT10, SNRPA1, CHMP7, GCOM1, WDR74, RTCB, SSBP1, EIF4A3, RPS23, YARS2, FAU, ILF3, CUL2, TGS1, GEMIN7, TOMM20, U2AF2, PIGH, INTS1, MRPS6, RNF113A, ATF5, GEMIN8, NOP2, CCND1, NASP, RPS20, RPS16, GTF2B, SF3B2, PMF1, SLC25A10, ELP3, RPS27A, CDC5L, YEATS4, DMRTA2, UPF1, CCT6A, PI4KA, COX6C, GTF3A, MIS18BP1, TRAPPC1, NSF, NDC80, TAF2, PSMG3, MCL1, SENP6, MRPL24, POLR2H, PDRG1, MRGBP, NHP2, NUP85, GINS3, SMARCE1, PFN1, RRP15, CWC22, ACTR3, NDOR1, CD8B, PTMA, ALG14, NARS1, CTNNBL1, TARS2, NBPF3, WDR36, XRCC5, FAM133B, LCN10, IPO11, PPP1R11, DCTN2, PSMC2, ATP6AP1, GMPPB, NOL11, RPS7, RPL4, INTS3, SNRPE, NIFK, PWP1, MRPL18, EIF2B5, BUB3, HUS1, POLR3C, RBBP5, SARNP, CDC26, MRPS23, ZNF24, LAMTOR2, CYP2A13, AAAS, NSMCE2, GLE1, DPH3, HMGCR, NELFB, H2BC18, PRPF6, SNAPC1, ARIH1, TBCE, BMS1, ABCB7, MCM4, SEC62, ALDOA, SMC1A, FAM32A, EXOSC6, GMPS, ANAPC13, FASTKD5, LONP1, SRFBP1, ANKRD49, SNRPG, ALG1, BANF1, ACIN1, MRPS11, NUP88, PRIM2, INTS7, TEX10, RABGGTB, EXOC8, COASY, SUPV3L1, PES1, TWF1, HEMK2, CD2BP2, OR2A1, METTL1, PSMG2, MED20, PHF5A, ISCA2, EXOC4, RPL31, SETDB1, TFB2M, SF1, HSPD1, ZFP69B, SS18L2, BYSL, CDC27, CUL1, DCTN5, SLC39A10, RRM2, NUFIP1, SMC5, SNRNP48, TBL3, CTBP2, CSTF1, NSUN4, NHLRC2, THAP11, CLK2, MAGOH, KPNB1, CEP152, AIRIM, TADA3, DYNC1H1, TPR, USP5, DHPS, GOSR2, CENPN, PFDN4, RSL1D1, RPS18, BTF3L4, SEPHS2, PSMD6, MRPL28, MCM7, HAUS3, PFDN5, PPY, EXOSC5, SAP130, TM7SF2, HSPE1, BRCA1, DNAJA1, BET1, CCDC86, DNAJC8, MCM2, UBE2M, H2AX, THG1L, SYF2, CXXC1, PNPT1, NBPF12, MRPL51, TTK, RPL7L1, DHX15, FBXO5, RAE1, EIF1AX, WDR25, USP19, USP10, CWC25, WDR12, SIGLEC14, TRAPPC3, BRD4, GRPEL1, WAC, BCR, VPS18, QRSL1, PSMB7, PSTK, LSM4, RPS15A, PPAN, SLBP, USP8, POLR3D, SAE1, ABHD11, RBM42, ANAPC1, KANSL2, YPEL1, TEFM, SUPT6H, CBX1, FRG2, YJU2B, DRAP1, PXN, NOL7, PPP2R3C, SPC25, SRSF7, DDX21, NUF2, CSNK2B, NEMF, LSM2, ATP6V1H, POT1, POLE, MRPS9, RPL18, DKC1, MRPL21, EIF3H, GPN2, WDR83OS, YTHDC1, NRF1, RPAP3, VCP, SRSF2, PCNA, ZBTB17, SRBD1, CLSPN, EIF2B2, PSMA2, EXOSC8, BNIP1, RNGTT, PDPK1, TIMM23B, MRPL10, CHD4, PHB2, LAS1L, BRD8, RPL27, RNPC3, SNAPC5, SRP72, BUB1B, RNF4, DONSON, TSEN2, CHERP, RPL41, WDR46, AKIRIN2, NAE1, CDC7, UBA52, CCAR1, CHMP3, EPRS1, NMD3, CNOT3, ZWINT, CACTIN, GAK, RFC1, PGS1, MBTPS1, NELFCD, ARHGAP11B, EIF5A, MST1, RFFL, RPS26, PPRC1, KIF18B, RBMX, SLC1A5, TRAPPC4, TRAIP, ATP6V1A, TUBGCP5, TUBG1, NCAPG2, SSU72, CDC37, SRRT, RPLP1, MRPL39, DDX47, NCAPH, KCMF1, SDC1, CRCP, SLC39A7, ZFC3H1, FNBP4, CTPS1, STX5, OSBP, ELOVL1, WDR1, NANOG, TUBGCP6, NVL, CENPK, RCOR1, CCT7, PTPN23, TIMM9, TAF1C, CSTF3, ATL2, COPS8, PLRG1, XPO1, MRPS16, UBA1, SLC25A26, MRPL54, EIF4A1, ANAPC2, SRSF3, NUP153, LAMTOR3, CDCA8, WDR77, SUMO2, POLE2, DTL, THOC1, MRPS18A, FOXD4, TNNT2, POLD1, RPA1, VMP1, PCBP2, DNAAF10, MRPS28, CPNE7, SET, XRCC3, HSD17B10, SMN2, CDC20, ALG2, MDN1, EXOSC7, ISCU, PRPF3, USP37, POTEI, ZMAT5, IPO7, LCE1C, KIAA1143, RPL11, NUP133, SRP19, HS6ST1, NAGLU, MED30, POLR1G, MRPL34, PRMT1, MIS18A, SDHD, OLFML3, DNAJC19, CEP192, KCTD10, PSMB1, TCOF1, POLR2I, MEX3A, DPH1, COX11, CENPA, RANBP2, DYNLL1, ZBTB11, SNW1, COX5A, ARMC6, CDIPT, OR2T29, PSMD7, KIF14, NCAPH2, MRPL3, NLE1, CYS1, AHCY, COG6, CHEK1, PAM16, FTSJ3, VPS13D, ARPC2, TPX2, UROD, FARSB, LRPPRC, UQCRQ, FARS2, RRP9, DRG1, EIF1, MRPS35, EIF4B, SCD, THAP1, GLRX3, NPLOC4, SNRNP35, MARS2, RFT1, HSF1, TAF1D, RMP64, MYCBP, NPM1, EBNA1BP2, CBLN1, MED10, DLD, RBM39, NOL8, VARS1, NSA2, PPP1R10, MKRN1, GRB2, GET3, MRPL33, SF3A2, MRPL35, POLD3, KARS1, MRPS34, PSMA6, UBTF, COQ2, POLR2D, DDX3X, EIF3J, ZNF335, RANGAP1, COPS3, RBMX2, RRS1, METTL23, COPE, TOP3A, DENR, GTF3C4, NFYC, AATF, CYC1, CHMP4B, YKT6, COX15, SMC4, RPL28, CTR9, CLNS1A, ZNF674, RAD51C, TBC1D28, DMAP1, POLR3A, RHOQ, FBL, LTB4R2, UFM1, NFS1, CENPH, COG2, RUVBL2, TMEM127, VPS72, PSMB4, METTL3, CUL7, ZNHIT3, HNRNPR, CWF19L2, MTPAP, NOP14, INTS6, IMPDH2, ARPC3, NUMA1, KIF11, DOLK, DAP3, RPS4X, NOS1AP, UBQLN4, TOPBP1, RPL29, RBM19, H2BC15, INTS8, ESF1, HNRNPH1, EXOC2, NDUFB8, RPS17, RBMXL1, PSMB6, H2BC13, PNO1, DIMT1, DPY19L2, MOB4, DNAJA3, ZNF492, MZF1, NBPF15, OXA1L, MIOS, CPSF3, SERBP1, NOC4L, DAD1, CCNL1, MCM6, UTP15, PYROXD1, VARS2, DDX1, USPL1, EIF3M, SLC25A3, KTI12, ZRSR2, CCNB1, HSCB, MRPL2, PPME1, BRCA2, STIL, SSX4, PPIA, ALYREF, GTF2H1, SF3A3, RPL9, SOD1, SASS6, HMGCS1, PPP1R2, SARS2, RCL1, SRCAP, ZCCHC9, HUWE1, MRPL4, SRSF10, MRPS31, PLEKHN1, CSE1L, HMGN2, EEF2, ARMC7, ACD, GTF2E2, SRRM2, TBP, PRSS50, GTF3C3, PELP1, NAF1, MRPS12, GFM1, LCE1E, CSH2, RPL18A, TERF2, ORC5, THOC5, SCAP, OR2T5, BCL2L1, EIF2B3, TIMCC, CPSF2, SRSF1, INTS2, IMP4, ANAPC4, KRABD5, ZNF407, MCMBP, TUBGCP4, RPL8, PREB, TAF5, CRIPTO, ACTB, AP2M1, SNRNP200, USP39, NOL12, ROMO1, PSMA1, NOMO3, MNAT1, TRMT10C, OPA1, UNC45A, MRPL44, CRLS1, WBP1, SFSWAP, RBM10, HSPA9, SAP18, UQCRC2, IARS2, RTF1, MYC, RPS12, RPLP2, PSMD8, H2AC13, LETM1, EXOSC10, EMC4, MAU2, DDN, EXOSC4, MTOR, TONSL, RBM48, ZNF317, MRPL37, HAUS5, TPT1, SKP2, COPB1, DICER1, POLA2, HSD17B12, NDUFAB1, THOC2, MOK, RNF14, MRPS27, NCAPD2, MBTPS2, MRPL15, PRELID1, NDUFAF7, FBLIM1, TTC27, PABPC1, RBM28, SLC35B1, HARS1, PSMC1, ETF1, TIMM23, RPSA, SUPT5H, FAM50A, SNRPF, EXOSC3, WDR70, TRAPPC5, EEF1B2, POLR3B, MRPS7, RPAIN, TADA2A, GPN1, DDX5, CNN2, AQR, SLC16A5, EWSR1, JAZF1, SKA3, PRRC2A, EMC1, PSAT1, LSM7, CDC45, PRKRIP1, RUMY4, NUP35, PDCD5, CDK2, MED1, CIAPIN1, ATP6V0D1, GTPBP4, NISCH, NUDCD3, RPL30, DCLRE1B, TP53RK, DDX51, MYBL2, BCLAF1, ATF4, REXO2, SF3B5, MRPS18B, GINS4, PPA1, GAB2, PARN, KIN, ILF2, ZNF763, UTP3, WDR3, MED7, LIMS1, ZNF676, EIF1AD, TXNL4A, RRM1, TICRR, RPS19, CACNB3, MTG2, RUVBL1, MAX, NBAS, NUP93, ACTR1B, STARD7, MVD, RPL5, DNAJC9, UTP6, TIMM44, CEP43, NCAPD3, NRDE2, MCM3, CEP68, ANKRD11, TLN1, UBE2N, NDUFB7, ZNF658, SKIC8, SMC3, SF3B1, UNC50, DDB1, FEN1, FXN, H2BC11, ELL, EIF3A, NOB1, HYPK, TIMELESS, LRRC37B, TARDBP, RPUSD4, DNMT1, UBE2L3, EXOC7, FAM229A, POLR2K, POLR3K, TIGD1, RNF20, NOM1, DHX8, PDCD11, PMPCB, TOMM22, MASTL, ACTR10, TAF10, CASP8AP2, FAF2, CMTR1, MAD2L2, PSMD3, DDX56, MT2A, SEC16A, CINP, CENPC, NACA, NPEPPS, SRP9, SPTSSA, SUGT1, GSDMA, SNIP1, LPA, RINT1, GIT2, PKMYT1, DNM1, DHODH, SRPRB, RPN1, WBP1L, RPL35A, URB1, DPAGT1, NUP98, PRPF4, EXOC5, BIRC5, PMF1-BGLAP, ZCRB1, PPARGC1B, RPL19, RIOK2, SYS1, SSRP1, DCTN1, GTF2A1, EXOSC1, GTF2H2, CADM4, TTI1, INCENP, TERF1, RPS27, GFER, DCUN1D5, CCT8, ZNF284, RPL35, MRPL41, DDX54, MRPL45, TACC3, C17orf58, TAF1, UQCRC1, LURAP1, NKAP, CCP110, EIF3G, AARS1, ATP1A1, CDCA5, SF3A1, PPP1R12A, ISY1, RAC3, BRF1, NDUFB10, VPS28, PSMD1, GINS2, ATP6V1G1, ARPC4, COQ5, RNMT, NOP58, MANF, PEF1, CCNH, BBLN, CSNK1A1, CRNKL1, ZNF236, XAB2, HJURP, DBF4, PRPF38B, ING3, PLA2G10, TTI2, IMP3, CWC15, SF3B4, PHF12, PSMC6, TIPIN, TRA2B, CFDP1, RPP40, ABHD17A, RBM4, CYP4F11, TUBB, DOHH, DCTN4, GTF2E1, SPRTN, WDR33, RPAP2, MLST8, MED29, UBL5, NDUFA6, STAT5A, PPIL1, NFYB, HAUS1, METAP1, NSRP1, C6orf15, NPM3, GNL3L, COG4, TRAPPC11, RPAP1, MED18, HAMP, TFIP11, GUCD1, SSBP3, NELFE, INO80B, CPSF4, PTPMT1, SMG1, DHX33, GPN3, CDK11A, ZNF830, SBNO1, WDR75, NAA50, KIF23, DPH2, RAD21, ATR, H2BC3, LSM5, PAFAH1B1, PPWD1, CUL3, MRPS22, SRP14, AQP7, SAMM50, CDK7, PSMD11, FDPS, PAXBP1, COPS5, NOPCHAP1, NAA38, NDUFB6, PARS2, MED21, YEATS2, UFL1, ANKS6, LSM12, COPZ1, MIPEP, ANAPC5, BGLAP, DDX24, ABCE1, NPB, RPS19BP1, MRTO4, RAD51, NEDD8, E2F6, RPS10, KPNA6, PTK2, HMGA1, TOP2A, NUTF2, DCTN3, RAD51D, TVP23C, SEC61B, MRPS14, TAMM41, NFATC2IP, SPTLC1, TTC4, SON, MAK16, PSMB2, PPIE, RPL23, RPF2, COPG1, POU5F1B, DDX46, RRP7A, PSMA4, HCRTR1, DHX37, NUP160, POLR1B, POLA1, COG1, SDHC, RARS1, GOLT1B, RBBP8, RMI1, RPL17, SRRM1, DNAJC17, GABPA, NUBP2, MED12, NDUFS5, MED27, PHAX, DNM1L, NAA20, H2AC18, GNB1L, POLR2C, METTL14, USP9X, ANAPC11, SLC39A9, HNRNPK, NFRKB, GLMN, OTX1, NUP62, VHL, GET1, C1QTNF4, MED9, IK, EIF2B4, NEDD1, COQ4, THOC3, RPS28, HAUS6, MED31, TSSK3, ABCB10, RPS9, RAD9A, TKT, PPP4C, HAUS4, PSMG1, POLR2B, KANSL3, NUP214, FCF1, ORC3, CLP1, GTF2H2C, PCF11, CENATAC, MMGT1, LENG8, HNRNPU, ZNHIT6, NCOA4, OGT, C1D, PSMC5, GATA1, CCT3, POP1, RPL39, CNOT2, KAT8, RCC1, MED28, PLK1, NMT1, DERL2, OR4K1, BDP1, PWP2, INTS15, SMG6, DR1, RPL37A, CDC16, RPE, VPS54, ALG11, XRCC1, OR7A10, EXOC3, HOXC10, RPL27A, GRSF1, COPA, UPF3A, EFTUD2, PELO, RFC5, RPL7, SEC61G, TBC1D3, XRN2, NELFA, MRPL19, TINF2, UBE2D3, ESPN, KATNB1, HGS, MYO1H, TEN1, SDHA, TSPYL5, SYMPK, GNL3, KIF20A, SRP68, YRDC, TRIM49C, RPL26, IARS1, CCDC137, DPM2, PSMD12, YPEL5, NXF1, RPL3, FNTB, NOL10, H2AC8, SMARCB1, HSPA5, NAA35, OVCA2, TMSB10, MAT2A, PSMB3, UBAP1, MMS22L, SFPQ, VPS37A, SETD2, OGFOD1, ADAT2, WDR4, GTF2H3, MFN2, SETD1A, HBS1L, H3-3A, UQCRH, DDX27, PRC1, PSME1, NOL6, MRPL27, POLR3F, CHMP6, UBR4, SNF8, CCNA2, TTC1, GBF1, PSME2, MFAP1, WDR26, OR4N2, RPS24, RPL24, EIF2S3, RAB6A, RBM14, PPP1R7, GTF3C1, KXD1, TOR2A, CNIH4, AURKA, BUD13, PAK1IP1, RPS13, OR7A17, SMUG1, EIF3D, TMX2, ADAT3, CHMP2A, PDCD6IP, EIF3F, BORA, WDR5, RPP38, C19orf25, ATP6V1E1, SMN1, BCAS2, RBM8A, PPIL4, MED19, DBR1, SRSF11, NAA10, IFITM3, POLG2, MRPL53, MRPS2, LARS1, ATP6V1B2, KRT8, HMGB1, MED14, ACTR1A, COX10, NDUFS3, RPL36AL, OR1E2, VPS41, PABPN1, STRIP1, TOMM40, INO80, RPL36A, GEMIN4, CHTOP, POP5, MVK, AURKB, CCDC78, ORC6, GTF3C6, DHDDS, KAT5, RPS21, USF2, MRPL38, LSG1, ARL2, MRPL32, GTF2H4, RAC1, PRORP, GTF2F2, WDR82, CEP97, DCTN6, CDC73, U2AF1, MED22, BOP1, POLR1E, AARS2, TELO2, ZNF718, BCS1L, ORC1, YARS1, MRPS5, RACGAP1, NUDT21, PPIH, GUK1, WDHD1, KRT10, TFAM, PSMD13, SLU7, SNRPD3, SLC4A5, KANSL1, EIF2S1, RPS5, MED11, DHFR, DPH6, EEF1A1, POLD2, CDT1, DDX19B, CPOX, BANP, KDM8, DDX55, NUP54, ZNF687, CPAP, DDX42, SIN3A, KRTAP4-7, NPAT, WDR43, H2AC20, PMPCA, RTTN, RPL10, SDE2, RBX1, TIMM10, RBM22, CENPI, MRPL12, NCBP2, EIF4E, MRPL49, LSM6, PRPF18, LRR1, ARFRP1, GTF2F1, ATP6V0C, C16orf86, C9orf78, WTAP, CLCC1, ZNF468, MRPL9, RPL26L1, VBP1, TPRKB, TUBE1, PNN, ZRANB2, PSMG4, METTL16, TRPM7, PGPEP1, POLR2A, PGD, GPKOW, CAPZB, TXN, SDAD1, CHCHD4, BARD1, RPS8, UXS1, RAD17, URM1, HTATSF1, TSFM, GRWD1, ECT2, RNPS1, ARL4D, KRTAP4-2, MRPS10, DTYMK, CYCS, FIP1L1, CAP1, KRT17, RBM17, ATP6V1D, DDX19A, RRP12, MRPL43, CDC23, ZMAT2, EIF3L, COX5B, VPS29, ECD, NUS1, DNLZ, XRCC6, NDUFB3, UQCRFS1, CEBPZ, ANAPC15, PPP6C, PRELID3B, EEF1G, MRPL13, SNRNP70, TRNP1, SMC2, CHCHD2, CHLSN, IGBP1, DHX36, PRPF19, NUP107, AURKAIP1, LTBP3, TAF1B, CHTF18, XRN1, CENPT, ZNF100, CFL1, COXFA4, CHTF8, SNRPD2, RPS2, JMJD6, TMEM258, SBDS, NOLC1, NOC3L, DUT, RPL13, GGPS1, CEP85, TFDP1, PFDN6, KLHL11, LIN54, POP7, PHB1, DDX11, VPS33A, RRN3, UBA3, MSTO1, HINFP, MRPL1, VPS37C, MRPS24, SMAGP, DHX16, UPF2, VMA12, SDHAF2, ABT1, C1QBP, C19orf53, NDUFB4, CPSF6, CNOT1, RPS14, ATRIP, HEATR1, LSM11, MAD2L1, PPA2, SPCS3, RNF123, PPP2R1A, RPL32, RPA2, PSMB5, SLC7A6OS, LST1, RFC3, CTU2, AAMP, EIF4G1, MRPL36, NDUFA11, RNASEH2C, PRIM1, WBP11, KCNA10, HIRA, EARS2, CLTC, RNF103, CIAO1, PDCD2, UBA5, RPL10A, TARS1, CDK1, TRAPPC8, GSPT1, RAN, ARID3A, CHMP1A, EIF3I, TIMM13, REV3L, NCBP1, ZNF253, VPS51, ALG13, POLR2F, IFITM2, HYOU1, ORC4, TBCD, NR2C2AP, MCRS1, CCDC144A, PSMA5, PRKRA, SEH1L, COX7B, PLK4, EDC4, SLC7A5, NDUFA8, TSR1, TMA16, CENPE, PRPF8, ADSL, MRPS26, POLR2G, MOG, SNAPC3, TBCC, POLR1F, CCT4, UBE2Z, RRP1, TRMT112, TRNT1, FOXL2, RPL36, RPL6, STRAP, HAPLN2, H2AZ1, ZW10, SART3, ZC3H8, SUPT4H1, ANLN, SHQ1, DDX10, RPL21, EIF2S2, F8A1, UBC, PGAM1, GNPNAT1, DARS1, CTCF, PNISR, HSP90B1, PRMT5, CHAF1A, AP2S1, LUC7L3, CA5A, EIF4G2, PPIL2, URB2, TUBA1B, PSMD2, CLASRP, TOP1, TSEN34, ADRM1, RPP21, ELP6, ERCC2, FOLR3, ERH, COPS2, SCNM1, HECTD1, GEMIN5, TBCB, PPP1R8, SPC24, SLC9B1, RPTOR, INTS4, MRPL17, OSGEP, SMU1, OTOP1, XRCC2, TREX2, ZNF559, RPS25, SURF6, RPL37, CDC6, ERAL1, CHCHD1, NDUFA2, KLF7, MSRB1, AIFM1, COA5, POLR1H, MYBBP1A, TRIAP1, TUBA1C, TUBGCP3, LAMTOR4, PPP2CA, ERVW-1, H3C15, NUCLEOLIN, SUPT16H, SEC13, CCT5, EIF3E

Column: elife-81856-supp6.xlsx-Dual_sgRNA-gene; elife-81856-supp6.xlsx-Dolcetto-gene
Caption: Set A sgRNAs for 128 randomly selected genes that are expressed in K562 cells (**Supplementary file 6**)  Table with Dolcetto versus dual-single guide RNA (sgRNA) Perturb-seq comparison
Genes (128): PSMD5, UBE2J1, SEC11A, MRPS18A, FOXRED1, SUMO3, CD151, TROAP, SLC30A9, RPP25L, POLR3GL, DHCR7, SLC3A2, OST4, RBBP4, MCM2, ZKSCAN1, RNH1, PSMC3IP, RANBP1, PITHD1, HMGB2, OGFOD3, MAPKAPK2, DYNC1I2, CBFB, H1-3, PRKDC, PCNA, CTU2, ZNF451, PRRC2A, ALG13, RPS4X, PET117, SPATS2, SNAPC5, YARS1, NDFIP1, OLA1, MRPL37, ZFAND6, FH, COX6A1, ACAA1, PTBP3, PIN4, MTA1, CNIH4, ZNF672, PSMA3, FDX1, TRMT10C, TUBA1B, ATF6, RRP36, CLN6, SNRPD2, OSGEP, KPNA6, TACO1, MAPK14, KMT2C, P4HB, COPB2, SLC39A7, PDCD2, PSMD13, CCM2, SPC25, SURF4, MSN, AMD1, PDZD11, RP9, VCL, IQGAP2, PSME1, CREM, ACBD6, CUL1, CINP, PMVK, SEC61B, DIMT1, EXOSC4, CISH, YBEY, MITD1, MAK16, RPL37, TSSC4, KXD1, ADSS2, SHISA5, IDI1, IGF2BP3, PRDX6, USP7, SPC24, CTSB, WBP2, NKTR, RBM22, GTF2H5, CYB561A3, XBP1, SNX17, RHEB, PTMA, LAMTOR1, EXOSC5, PRPF6, TMEM101, BHLHE40, VMP1, CD2BP2, ATP2B1, ATF6B, HSPA5, PPP5C, FOXK1, GYPB, CIRSR, H4C8, SNX2, NIPSNAP3A, PPP1R14B
